Gene lists read by software from the paper's tables and supplementary files (Rummagene). Names were converted to human gene symbols, whatever the organism studied; row order is not kept.

Genes (9): ABCB1, ACLY, ELOVL6, FASN, HMGCR, LDLR, MARVELD1, SCD, SREBF1
Column: oncotarget-07-52392.nxml--Gene_name
Caption: MARVELD1SREBP1FASNSCD1ACLYHMGCRELOVL6LDLRABCB1

Paper: PMC5239560
